Paper: PMC11063905 (part 8 of 15)
Gene lists read by software from the paper's tables and supplementary files (Rummagene). Names were converted to human gene symbols, whatever the organism studied; row order is not kept.

Column: mmc2.xlsx-Table_S5-Activated
Genes (199): STAT1, CTNNB1, CXCR5, CXCR3, DNMT3B, CCNB1, EZH2, CXCL9, TIMELESS, OIP5, COL10A1, SHCBP1, GNGT1, MAPK1, COL1A2, GRB7, CDCA8, CCL11, MAGEA3, CDKN2A, FGFR4, BRCA1, EPO, CCNE1, STAT3, CHEK1, NCAPG, CA9, HDAC1, LCK, MAGEA12, CCR5, DKK1, LHX2, TTK, CDCA2, LTA, LBP, CCR8, TCF4, ISG15, SDC1, AURKA, S100A8, YWHAZ, LMNB1, UBC, PIK3R2, KPNA2, BRCA2, CDC25C, WT1, BUB1, NPW, CCR2, IFNB1, CENPE, DVL3, E2F7, EXO1, CDCA5, MMP13, CDC6, ERBB2, CTCF, NEK2, PRAME, CCL17, PLAUR, HMMR, BIRC5, NCAPH, KIF11, COL1A1, KIF14, CDH1, TP53, CDC20, RAD51, MC5R, SSX2, PRKACG, BLM, CCR3, TUBB3, KIF20A, MKI67, RET, MCM10, NUF2, KNG1, ANLN, ERCC6L, MAGEA6, NUSAP1, PBK, MMP3, CDT1, STUB1, ORM1, COL11A1, NMU, MYBL2, DLGAP5, GNAS, CXCL11, NME1, UBE2T, TK1, KIFC1, ECT2, CDC45, PMCH, MAGEB6, ITGAV, TPX2, IRF9, COL5A1, RRM2, CTBP2, FOXA1, UBE2C, SKA1, KIF23, CCNA2, CCL7, KIF15, PIM2, ONECUT2, SUZ12, KIF4A, KIF2C, MAGEA4, KISS1R, PRC1, REST, JAK2, BGN, VCAN, SKA3, CXCL10, MELK, IL12B, HSD17B6, KISS1, EP300, RAD21, CCL20, TOP2A, CLSPN, FGB, HDAC2, ADCY2, TRIP13, FN1, SPI1, FOXA2, GNAI2, CCNB2, PAK4, CALM1, UGT2B10, E2F1, CDK5, IRF7, PSMD3, CAMP, GNG13, FIBCD1, DTL, CDK1, IL2RA, MCM2, PTK2, NDC80, CCR4, MAD2L1, CEP55, FGG, F2, CDC25A, AURKB, MMP9, GSR, PLG, HLA-A, PRKACA, KRT20, PITX1, GATA2, CDC7, MUC1, IFNG, PTTG1, PRKCG, CHEK2, NKX2-2, CCR7, MAPK9

Column: mmc2.xlsx-Table_S5-Unnamed_2
Genes (200): STAT3, NUF2, COL11A1, CTBP2, KNG1, CCR4, COL3A1, COL1A2, KISS1, LEF1, TUBB3, GRB2, PLCB3, DRD4, HLA-A, RAD51, ERCC6L, HAPLN1, RUNX2, PLAUR, TK1, PAK4, CDK1, MAGEA12, FGFR3, SDC1, CDK5, CDCA5, INSM1, NDC80, MYBL2, SSTR5, CCR5, SERPINE1, CDC20, IGFBP5, CCND1, IL12B, WT1, DTL, PIK3R2, SPI1, CXCL10, EZH2, PLA2G3, TBX20, GATA2, UBE2T, CALM1, LCK, IRF9, GNB1, NPW, PMCH, APP, RXFP3, FN1, BMPR1B, MCHR1, LIG1, TP53, CDT1, TPX2, NEK10, FST, CTCF, IRF7, RRM2, KIF4A, NEK2, MAPK3, CDCA2, RAC1, PARD6B, NUSAP1, COL5A1, CCR7, ITGAV, CEP55, EXO1, GRM4, LUM, THBS1, PLA2G10, SUZ12, ERBB3, NCAPG, TACR3, GNAS, APOA1, ADCY2, BRCA1, CCL7, CCR3, GNA15, MUC1, MMP2, CDC6, GATA4, ISG15, CCL20, P4HB, CXCR3, FOXA1, CTNNB1, TOP2A, TRH, EDNRA, PAFAH1B3, UBE2C, CDCA8, CHEK1, GHRH, PRKACA, F2RL2, SPARC, ANLN, SP1, MAPK1, YWHAZ, MMP9, COL18A1, PYY, ADCY1, CCR8, PLG, ECT2, CXCR5, BIRC5, HTR1E, PLA2G1B, MELK, RET, SHH, CCNB2, EP300, IFNB1, KIF23, GNG13, COL2A1, RAD21, MKI67, F2R, CCL17, REST, CDC45, GDF9, E2F1, KCNH1, CXCL11, MMP3, AURKB, PITX1, UBC, MMP13, MEP1A, PAX2, CDC25C, MYB, GATA3, OPRD1, HTR1A, TIMP1, PTK2, PACSIN1, CCNB1, VCAN, BGN, SYT1, BCAN, CCNA2, STAT1, GNGT1, COL10A1, RGS4, PBK, GNAI2, F2, DLGAP5, ENTPD8, CCKAR, PTTG1, BUB1, PLAU, CXCL9, TTK, NMU, KISS1R, ITPKA, CCL11, TRAF2, TUBA3C, KIF20A, HDAC1, COL1A1, SPP1, STX1A, TYK2, CD44, GATA5

Column: mmc2.xlsx-Table_S5-Unnamed_3
Genes (200): PLG, ENTPD8, CCNA2, TK1, MYBL2, COL11A1, BLM, GNAI2, DTL, CXCR5, CLSPN, BRCA1, PRKCG, GATA2, MAPK3, GNGT1, UHRF1, OIP5, MAGEB6, CXCL11, CDK1, RUNX2, CXCL10, AURKA, BRCA2, CDCA2, PKLR, SSTR5, CCNB1, NCAPG, PRKACA, SP1, GRM4, CALM1, MAPK1, UBE2T, COL2A1, HMMR, KIF23, CCNE2, ZWINT, KIF4A, BUB1, DVL3, PARD6B, GATA3, FN1, EP300, ASCL1, ANLN, MAGEA6, KISS1, CCND1, MAGEA3, SPI1, CTTN, ISG15, CHEK1, MELK, KIF2C, PTK2, BMPR1B, MCHR2, TIMELESS, MMP9, SUZ12, ERCC6L, KIF18A, KIF14, FOXA1, PRC1, REST, GATA5, E2F8, CDC25A, KIF20A, CDC25C, CDK5, PLAUR, MCM10, COL10A1, CDCA8, CENPU, PTPN1, CCL11, EZH2, MAGEA1, NCAPH, HAPLN1, NDC80, CDKN2A, PIK3R2, CCR3, DLGAP5, PTTG1, MCM2, CENPE, CDC7, NUF2, PYY, GATA4, CCR5, CDT1, DPPA2, F2, KIF15, IFNB1, CKAP5, TYK2, KIF11, GNG13, HJURP, CTCF, WT1, RAD21, BGN, CREBBP, SKA1, CCL7, LEF1, UBC, CDC20, TRIP13, PITX1, GRB2, RRM2, MX1, SHCBP1, MKI67, TOP2A, NKX2-2, PBK, NEK2, CDC45, GNB1, E2F1, HLA-A, MAD2L1, MCM4, PRAME, PLCB3, CDK5R1, HDAC1, KNG1, ECT2, GNAS, CCNB2, KPNA2, LIG1, PACSIN1, CDCA5, GNG3, CDC6, KISS1R, TPX2, GNA15, MMP13, RAD51, NPW, CXCL9, HTR1E, COL1A2, NUSAP1, RET, RACGAP1, YWHAZ, TRIM37, FGFR4, AURKB, IRF7, TTK, E2F7, OPRD1, CCR8, UBE2C, EXO1, MAGEA12, YWHAH, SKA3, LMNB1, TBX20, COL1A1, NMU, VCAN, CEP55, STAT1, FANCA, SSX2, CTBP2, APOA1, IRF9, TUBB3, TRH, BIRC5, LHX2, PMCH, CDCA3, INSM1, APLP1, MCHR1

Column: mmc2.xlsx-Table_S5-Unnamed_7
Genes (200): MYH2, PLIN1, MC4R, PDK4, PPBP, ITGA7, MGST1, OXT, CYP2A6, MYBPC1, PRKCG, ABCB11, UGT2A3, CSN2, PPARG, FOXA2, ALDH1A1, ADIPOQ, HSD3B2, GLP2R, MAPK10, NMUR2, NPY2R, NTSR2, CARTPT, IGFBP1, APOB, LBX1, GSTT2B, LRP2, MYL3, FABP1, MYLK2, TRHR, MYPN, HNF4A, FGA, CXCR1, TTN, UGT1A9, EDN3, AVP, CGA, ADHFE1, CYP7A1, GSTA3, HMGCS2, CALCR, PTH, CALCA, SERPINA5, ALDH1A2, SCTR, GSTM5, TNNT3, ADH7, CHRM2, FOXA1, NOS1, ZBTB16, NPY5R, CALM1, MYF6, LIPE, PLA2G1B, RBP4, MYL1, FN1, LEP, F2, UGT1A8, ACTN2, AGTR2, NEK10, ADH4, MYL2, CSN1S1, MYOG, LIPF, AR, ADRB3, GRPR, FGF2, UGT1A10, DRD2, LPL, CYP2C18, IL2, PPP1R3A, TACR3, ELANE, JUN, MYH7, CYP3A4, ADH1B, CAMK2B, NTS, DES, ALOX15B, MYOC, CKM, CYP2C19, TRIM63, HNF1A, TAC1, KNG1, FGB, ALB, PRMT5, PLA2G2A, WIF1, GHSR, PENK, UGT1A7, ADCY8, RXRG, MYOZ2, SCGB1A1, NEB, CYP26A1, CAMK2A, CAV3, MYF5, GCG, UGT2B17, GRP, NPFFR2, FABP4, KHDRBS2, PROK1, CRP, UGT1A6, CTCF, FCN2, NRAP, KCNA4, FGG, PTHLH, GHRH, KLK3, PLCZ1, PLN, ADRB2, PLA2G3, CYP4A11, CSNK2B, PLG, IGF1, IAPP, UGT2B15, TRH, NR1H4, UGT2B10, PROK2, INS-IGF2, AGTR1, MAOA, CSN3, MYOD1, GALR1, IL6, APOC3, NPY, PROKR1, CRH, TFF1, CSRP3, UGT2B4, UGT2B7, OPN4, SEMG1, KLK2, WNT1, CYP2B6, CYP1A1, OXTR, TTR, FOS, MYLK, FSHR, MYL11, UGT2B28, NMUR1, SSTR1, GAST, CCK, SST, PRL, TCAP, ADH1A, HSD3B1, CYP2C9, TAC3, CYP3A43, LHCGR, TACR1, CYP2A13, CYP1A2, NR0B2, PF4

Column: mmc2.xlsx-Table_S5-Repressed
Genes (200): PPBP, APOA1, TACR3, TAC1, CSRP3, CKM, CXCR2, LRP2, LHCGR, MYF6, ADH1B, IAPP, CPE, NPY2R, ACTN1, FOXA2, GCG, NTSR2, UTS2B, UGT2B7, ACTA1, CCKBR, ADH1A, NPY1R, ADRB3, VIM, NMUR2, QRFPR, CYP3A4, HTR2C, SSTR4, CAMK2A, HNF4A, SST, ADH4, SMPX, CALM3, ALDH3A1, UGT1A7, PDGFRA, MYOD1, TCAP, PLG, ANKRD1, PROK1, ADH7, UGT1A6, ITGA7, IGF1, PTH, CYP3A43, PLCZ1, CSN2, KNG1, MLN, TACR1, CSN3, WNT1, FN1, NTS, UGT2B17, GLP2R, MLNR, CHGA, TAC3, HBB, MCHR2, TTN, FGFR2, CALM1, HSD3B1, NOS1, MYLK, NR0B2, ADCY8, PPP1R3A, TRH, HTR4, EP300, CYP1A2, CYP1A1, TRHR, PF4, INS-IGF2, TNNT1, SLN, UGT2B15, GSTA3, CCL21, PPARG, UGT2B28, GHRH, APOB, LIPE, MYOG, CAV3, NEB, UGT1A8, PRL, IL2, PLA2G3, CYP7A1, MYL11, ADRA1D, POMC, LEP, UGT2B4, GSTA1, CGA, NPY5R, TRIM63, CHRM2, SCGB1A1, MC4R, MYPN, MYBPC1, ELANE, MYF5, CYP4A11, SCTR, RXRG, FGF2, NR1I2, ADCYAP1R1, SSTR1, AVP, CRH, APOC3, OPN4, AGTR1, HNF1A, NEK10, KCNC2, FGG, TNNI2, PENK, MYL1, OTC, WIF1, TSHB, ACTN2, GHSR, ALB, PROKR1, JUN, MYLK2, MYL2, FGA, EDNRA, LBX1, NMUR1, OXT, NTRK3, PLN, UTS2R, NRAP, NPY, EDN3, PROK2, ROCK2, HCRT, CYP2B6, GRK5, AGTR2, LPL, KLK3, IL6, DES, ABCB11, CRP, GAST, MYLK3, CYP2A6, SERPINA5, CCK, NPY4R, PTHLH, CAMK2B, FGB, FABP4, TTR, MYH2, MYH7, CSNK2B, FOS, CALCA, DRD2, NPB, KCNA4, IGFBP1, ADIPOQ, CARTPT, OXTR, CSN1S1, GALR1, FGF23, MYOC, ADORA1, MYBPC2, TNNT3

Column: mmc2.xlsx-Table_S5-Unnamed_9
Genes (200): PPARG, CYP3A43, UGT2B10, AKT1, CCK, JUN, PAX3, OXTR, TMSB4Y, HCRT, F2, NRAP, PRKAG3, NEB, FABP4, PPBP, PRKX, CGA, PROK2, PRKCA, ADRB3, CXCL5, MYLK, CYP2C19, NTRK3, PROKR1, IGFBP1, SST, CYP3A4, CYP2C9, CXCR5, CSRP3, PRL, RXRG, TTR, TTN, MYL1, KLK3, MYF5, MAPK14, NPY, NPB, ALB, TNNT3, MYBPC3, NR1H4, MYLK3, LIPE, CXCR1, SMPX, HTR4, NMUR1, GCG, KCNA4, AMPD1, ANKRD1, ITGA7, CSN3, EDN3, CALM1, CSN2, MYBPC1, PTH, CYP2B6, ACTN1, PDYN, SCGB1A1, TACR3, LPL, ACTN3, HTR2C, MYF6, PRKCG, EP300, UGT2B4, TNNT1, NMUR2, AGTR2, MYH7, MYH2, POMC, UGT2A3, ADH4, MEF2C, CAV3, ADH1B, UGT1A10, VIM, CALCA, PROK1, UGT2B17, ADH1A, AVP, MGST1, QRFPR, CSF2, ACTN2, DES, MYOC, WNT1, GSTA5, ADCY8, PTGS2, NOS1, CYP2C18, CYP1A1, MC4R, GAST, PMCH, NPY4R, CHRM2, CYP7A1, WIF1, TNNI1, GSTA1, NTS, RXFP2, IAPP, CCKBR, UGT2B7, CKM, GALR1, LHCGR, CSNK2A1, LEP, APOC3, NPY2R, FGA, FGF2, RBP4, KNG1, ADIPOQ, GSTA3, NPY5R, UGT1A8, LBX1, FOS, HSD3B1, TAC3, SULT1E1, ALDH3A1, MYBPC2, CSNK2B, GRIA4, HNF4A, SCTR, ABCB11, UGT1A6, CARTPT, MYOG, FOXA2, INS-IGF2, HSD3B2, IGF1, IL6, PLCZ1, CRH, MYL11, NR0B2, MYL3, RXFP4, UGT1A7, MEP1A, UGT2B28, MYLK2, GLP2R, FGG, NTSR2, APOB, ACTA1, OPRK1, MYL2, PLG, CYP1A2, CXCR2, GHSR, FABP1, PDGFRA, ADH7, MAOA, TRIM63, GRK5, PENK, PPP1R3A, CAMK2A, AVPR1B, FGB, GHRH, TAC1, PRKACG, NTSR1, MLN, MYPN, CCL21, CSN1S1, MYOD1, PSMD4, TCAP, IL2, PF4

Column: mmc2.xlsx-Table_S5-Unnamed_10
Genes (200): FGF2, MYLK, CMA1, MYH2, ACTA1, NPB, TACR1, MYLK3, GSTA1, NPY2R, CAV3, PENK, EGFR, CXCR5, NPY, UTS2R, MGST1, SCTR, EDNRB, GSTA3, UGT2B10, SULT1E1, MYOG, GALR1, EDN1, WNT3A, PRL, UGT1A6, PTGS2, RXFP2, PLCZ1, OPRK1, PROK1, MYLK2, UGT2B4, ACTN2, PPBP, PROK2, NTRK3, CALCA, KHDRBS2, NEB, GLP2R, QRFPR, SMPX, MYF6, CYP2C9, TACR3, MYBPC1, SST, ADIPOQ, LPL, GRIA4, PF4, AVP, CHRM2, MYOZ2, UGT2B7, PTH, AGTR2, JUN, IGF1, IGFBP1, GCG, FN1, TTN, CSN1S1, ADRB3, PLG, MLN, KNG1, DRD2, MYL11, UGT2B17, TNNT3, CXCR2, PRKCA, FGA, PDGFRA, CXCL5, CARTPT, NPFFR2, NPY4R, NR0B2, FGG, TRHR, PROKR1, IAPP, ADH1A, SCGB1A1, ADCY2, ADH4, WIF1, CSRP3, IL6, CYP3A4, MYL1, TAC1, CYP1A1, OXT, ACE2, LIPF, GRK5, CCL21, KCNA4, NOS1, AGTR1, FCN2, CALM1, MYL2, CYP7A1, PTHLH, LBX1, TCAP, ADH7, UGT1A7, CCKBR, PPP1R3A, CKM, MYOC, LEP, APOB, CAMK2A, TPM1, ITGA7, GRIN2B, ACTN1, BLK, POMC, LIPE, DES, MYBPC2, CYP1A2, SHH, PON1, TRIM63, OXTR, ABCB11, MYL3, UGT1A8, UGT2B28, LHCGR, HTR4, ALDH3A1, PRKCG, GHRH, ACTN3, NTS, EDN3, MYH7, MYOD1, CXCR1, KLK3, HCRT, PLA2G3, NMUR1, HSD3B1, CYP3A43, NTSR2, CYP2C19, AMPD1, GHSR, FOS, NMUR2, ADRB1, CYP2C18, TAC3, NRAP, CSN2, ANKRD1, CSNK2B, CSN3, VIM, FOXA2, CCR6, FGB, ADCY8, TTR, MYF5, CCK, ALB, FABP4, TMOD1, PRKAG3, MC4R, CRP, HSD3B2, GAST, NTSR1, NPY5R, ADH1B, IL2, CRH, WNT1, HNF4A, ANXA1, BBOX1, MYPN, INS-IGF2, PPARG

Column: mmc2.xlsx-Table_S6-Unnamed_0
Genes (198): MOG, ALPG, NKX2-3, VRTN, CFAP47, CFHR4, FSD1, PRSS41, GABBR2, ACTL8, PRSS33, VAX1, SLC15A1, NKX2-2, TRIML2, CLDN6, CDKN2A, LHX2, KRTAP19-1, ACP7, ATOH1, COX7B2, KLHDC7B, CSAG1, EN1, SOX11, TUBB3, ZNF280A, KIF4A, H2BC17, MAGEA3, MAGEA9B, PDX1, H4C13, MELK, CXCL10, CT83, HAPLN1, FGF21, ACOD1, IGF2BP3, HAO1, FTHL17, C4orf51, KCNK9, PDCL2, LHX3, OTX1, SACK1D, IFNL3, FADS6, GNGT1, C7orf33, NTMT2, TPX2, CCKBR, A2ML1, RAX, ZIC5, STRA8, ZNF695, NT5DC4, CNIH2, MAGEA12, TRIM43, CSH2, C11orf86, CXCL11, UBE2C, IFNB1, LIN28B, SPANXN3, ARL14, IGFL3, IVL, IFNL2, OR2B6, MAGEA6, KIF14, CDC20, H3C12, PRAC1, HOXC12, ULBP1, ESX1, IL21, HTR1D, HORMAD1, SPATA31A1, HOXB13, APOBEC3B, ALX3, DPYSL5, PGLYRP3, TCHHL1, TEX15, KRT38, TMEM270, AURKB, CASP14, IL36RN, GABRA3, SLURP1, XAGE2, NUF2, CA9, TLX1, KRT75, EPYC, KIF1A, PCSK1N, LHFPL5, CDCA2, PGLYRP4, ERVV-2, SBSN, FOXG1, PSORS1C2, OR1F1, RLBP1, NEK2, PRDM13, PRR20G, ZFP42, MYBL2, ZP4, DMRTA2, TLX3, TMEM151A, TEX55, IFNA10, KCNJ4, KRT81, CACNG5, CEP55, ANLN, SIX3, PLPP4, AQP12A, H2BC14, MMP13, POU4F1, CHAT, H2AC12, UNC93A, INA, IFNL1, NKX2-5, KRT34, LCE2A, HELT, SERPINB7, MSLN, CCL7, TRIM15, H3C11, AMTN, PRB1, IGSF23, CST1, FABP6, MAGEB1, IFNA4, S100P, SPIB, PRAC2, RAET1L, TRIM51, FDCSP, GABRQ, MAGEA4, MMP12, KIF18B, PROKR2, PSAPL1, GBX2, CT45A10, GABRA5, NMU, C1orf94, COL10A1, COL11A1, ORM2, SPDYC, SLC1A6, PRAME, COL9A1, OTX2, ACAN, SERPINB4, NCAN, TRPM8, IQGAP3, ORM1, H2AC14, IBSP, DLX5, DLX6

Column: mmc2.xlsx-Table_S6-Upregulated
Genes (197): SOHLH1, CHRNA4, HOXC12, SP8, IFNL2, ERVV-1, H1-6, KIF1A, CASP14, KRTAP5-2, IGFL3, NMU, DEFB126, CNTNAP2, FAM9A, ISL2, DQX1, TEX19, CST1, GATA5, H3Y1, CCL7, RTBDN, H2BC1, OTOR, CLEC3A, GH2, S100A7, GABRQ, KIF4A, CCDC60, CACNA1B, H2BC14, IVL, FABP6, IBSP, PRAME, BPIFA2, CAMP, ONECUT2, LRRC15, HMX2, UPK1A, CSH2, H2BC17, GAL3ST2, ERBB2, MMP13, ACTL8, LRTM2, EPO, SLC12A1, NXPH1, ACOD1, CLDN25, KREMEN2, ORM2, B4GALNT2, CALML5, RIIAD1, SLC24A2, PGK2, DKK1, IFNL3, CXCL11, NEU4, CLEC20A, ERVV-2, KRT3, SLC5A8, LBP, CEACAM6, TBX10, H2AC17, H3C12, PRAC1, COL10A1, CST4, H2AC14, HOXD12, TUBB3, EFNA2, S100P, SPDYC, KRT2, MAGEA3, CROCC2, COMP, ANLN, LY6L, H2BC7, H2AC13, TRIM51G, NKX2-2, TLX3, PRR20G, DMRTC2, MUC19, DCAF4L2, GRM4, H3C11, WFDC6, PADI3, MAGEC2, S100A8, PLAC1, GNGT1, GABRA3, MAGEA12, RAD21L1, MT4, EPYC, CNIH2, SLURP1, CRISP3, APOBEC1, HOXC11, COL11A1, CCR8, MAGEA1, SSX1, TLX1, S100A9, MNX1, GNG13, FTHL17, CEACAM7, COL6A5, COX7B2, BRINP3, CACNG5, HOXB13, SYT13, CRYBA2, S100A7A, OR52E6, MAGEA6, ANKRD34B, ZP4, SLC30A8, ARL14, H4C7, LHX2, PVALB, CA9, OR5M11, MAGEA4, CCL11, LIN28A, SOX11, H4C13, IFNB1, NEK2, PDCL2, PLPP4, CNGA2, C2CD4A, H2AC16, LHFPL5, NTMT2, AQP12A, BPIFB6, KRT75, TCHHL1, SPANXN3, ASIC5, AQP12B, SYNGR4, CDC6, PRAC2, OR8G3, MAGEC1, OR2B2, TAS2R38, CXCL9, SOX2, OR2B6, IL21, PNMT, CFHR4, OR52E4, PAX7, ADGRF4, H2BC6, ORM1, KRT20, MAB21L4, F13B, GBX2, TAS1R2, H3C10, CT45A10, WT1, UGT2B10, CSAG1, CEACAM5, PRSS41

Column: mmc2.xlsx-Table_S6-Unnamed_2
Genes (198): CYP21A2, PITX1, NBPF6, TMEM270, IL20, HTR1A, IGFL3, EPYC, KRT37, FGF5, HOXC12, GJB2, HAPLN1, MISP, H2AC7, H2BC7, IGFALS, INSM1, CILP2, CLPSL1, LHFPL5, NKAIN1, CHRNA6, COMP, POTEC, NTNG1, SYT13, CDH7, IBSP, GATA5, PRLH, PNLIPRP2, ASCL1, EIF4E1B, CFC1, KIF26B, FAM25A, CST4, TMEM82, CCL11, LYPD8, CST9L, KISS1R, COL10A1, H2BC14, H3C12, APOBEC4, GNG13, KLK4, EMX1, FOXD4L6, CCDC187, TUBA3C, CST5, ERVV-2, ARMC3, PLAC1, H2AL3, PVALB, KCNH6, CEACAM6, LGALS9B, CLEC5A, H1-6, OR10G2, PRAME, HOXB13, SCT, CD177, MARCHF4, SPANXN3, H4C4, MATN3, TUBA3E, TMEM145, VSTM2A, MS4A15, CCN4, SLC5A8, H3C4, OR51Q1, DLX2, DYDC1, KCNH1, NBPF4, BPIFB6, MALRD1, KRTAP2-2, PLPPR5, H2AC13, KCNJ3, WT1, HTR1E, MYT1, MAGEC2, SLC30A8, SERPINA2, FSCB, IFNL2, CLDN25, IFNB1, H3Y2, CPB1, NEK2, ASIC5, PGK2, CDC20B, CNGA2, TMEM215, LRRC15, H2BC6, GAD1, PFN3, TCL1B, HMX2, CSAG1, RTBDN, H2AP, H3C11, S100P, HOXC11, HTR1D, DQX1, LRTM2, ZP4, SPANXB1, GNGT1, LCN1, RIMS4, TRPA1, CNTNAP2, KNCN, CIMIP1, SPANXN1, H4C13, MS4A8, NELL2, GPR139, INSYN2A, DMP1, SYT1, H3C10, ACTL8, SPAG6, CIB3, LAMP5, H2AC17, F7, HAGHL, GRM4, MMP10, KRTAP5-2, CLEC3A, CST2, H2BC17, PLPP4, CAMP, CBLN2, GAL3ST2, SPPL2C, CST1, NKX2-2, NXPH1, SLC6A4, COL11A1, SLC24A5, BPIFB1, EPHA8, SYT5, KLHL1, SPDYC, PRAC2, OR2B6, NELL1, RFPL1, SPINK4, H3Y1, CEACAM5, IFNL3, R3HDML, BMPR1B, CAPSL, MAGEA1, SLC22A24, SBK2, FOXJ1, GBX2, KREMEN2, MMP13, CGA, NTMT2, HCN2, SLC24A2, ADAMTS20, GATA4, LHX2, OR2B2, BNIP5

Column: mmc2.xlsx-Table_S6-Unnamed_3
Genes (198): IFNL3, CSH2, EMX1, SSX2, LRRC15, MAGEA12, PNLIPRP2, SOX2, GAL3ST2, LRFN2, H3C10, CASP14, SPDYC, APOBEC4, LRTM2, CCDC187, CCDC185, H2AC14, HTR1E, GPR26, MUC2, HCN2, ASIC5, CCL11, MS4A15, KCNH6, EPYC, MS4A5, ADAMTS20, WT1, GATA4, CNGA2, BPIFA2, TLX1, GNG13, CCR8, CDC20B, KRT37, NKAIN1, IFNB1, SLC22A24, ASCL1, GPR139, NPW, KCNH1, ZIC3, KIF18B, PVALB, CCL7, PGK2, PRR20G, CST4, CST5, CIB3, RDM1, HAPLN1, TEX19, TMEM145, MARCHF4, MAGEA3, EPO, PRAME, KREMEN2, CST2, HOXC12, NSG2, GBX2, SLC24A2, H3Y2, TPTE, SPANXB1, H3C11, IBSP, SLC30A8, RTBDN, EIF4E1B, MAGEA1, H2AL3, CAPSL, OR52E6, OR52E4, NELL1, ACTL8, CCNP, MYBL2, KCNJ3, COX7B2, PRLH, H2AC17, DYDC1, H2BC17, H2BC14, CIMIP1, DQX1, CSMD3, GRM4, NKX2-2, SPATA31A1, TRPA1, CHRNA6, PRAC1, KIF14, IL20, KIF4A, ATP1A3, DMBX1, ACOD1, TMEM270, SPINK4, HMX2, NUF2, CLDN25, SPANXN1, ZP4, SYT13, TCL1B, GABRA3, OR2B6, LCN1, NTMT2, CGA, IFNL1, PDCL2, CEACAM5, BMPR1B, CAMP, RIMS4, KRTAP5-2, MAGEC2, GATA5, MMP13, INSM1, ONECUT2, TUBA3C, KISS1R, OR2B2, CNTNAP2, IGFL3, H3Y1, OR52E5, NBPF6, NELL2, COL10A1, CDH7, OR51Q1, DEFB126, MAGEA6, TMEM82, RDH16, CELF3, PLAC1, SYT5, CBLN2, FABP6, ZNF722, MAGEB18, GAGE2A, NEK2, CLEC3A, PRAC2, IFNL2, HOXB13, MYT1, TAS2R38, H2AP, OR1F1, SPANXN3, LIN28A, CSAG1, POTEC, FOXJ1, SYNGR3, S100P, PITX1, COL11A1, CST1, GNGT1, CFC1, CALHM1, CEACAM6, H2AC13, ERVV-2, KRTAP4-1, NBPF4, FAM25A, ADAM18, H3C12, OR5M11, CHRNA9, PLPP4, LHX2, H2BC7, H1-6, OTOR, LHFPL5, CRISP1, COMP, SBK2

Column: mmc2.xlsx-Table_S6-Unnamed_7
Genes (195): PIP, SLC26A3, ADIPOQ, CSRP3, SPRR2F, MYF6, CSN1S1, GRM7, FGF16, CHRNA2, LRRC31, TAC1, SERPINA6, LRRC3B, GABRA2, COX6A2, ACSM2A, NMRK2, AADACL2, MYL7, PNLIPRP3, TCEAL5, MYH2, SCGN, BPIFB2, TMEM238L, MYL1, LACRT, LDLRAD1, LMOD2, FGG, ANKRD30A, HEPACAM, ADH1A, CCL16, MYOD1, ASB11, SCGB1A1, LHCGR, IDI2, C11orf87, SCGB2A2, SPRR1A, KCNC2, FRMD1, ITLN1, GP2, UGT2B15, BMP3, TMEM132C, EIF1AY, HMGCS2, CLEC3A, PSG4, DPP10, PLPPR1, MCCD1, NXPH1, MYOZ2, MYPN, RPS4Y1, TECRL, DUSP29, SULT1C3, TFF1, CYP1A1, AADAC, PNMA8C, SPOCK3, ANGPTL5, CARTPT, PPDPFL, CYP4F8, FGB, LGI1, MUSTN1, LALBA, HJV, AKAIN1, TPSD1, HPR, SMR3B, OPRPN, MRLN, HS3ST4, MYOC, MYH7, IGFBP1, FBXO40, BEST3, ADH1C, ABCB11, SPINK8, FCN2, NTS, CLDN19, SMIM31, SRARP, CIDEA, SPRR1B, KRT222, TMEM252, PPBP, PLCZ1, KLHL40, SSTR1, TRDN, ARPP21, NEUROG2, LOC102723475, TRARG1, ADH4, LRRC38, GLYAT, ADH7, ADAMTS19, CACNG1, CSN2, CACNG6, XIRP2, NPY2R, S100A7A, SLC7A3, MRAP, CACNA1S, CMTM5, ADH1B, SPRR2A, C14orf39, SERPINA11, ABRA, C14orf180, SERTM1, XAGE3, CACNG2, CST9, ASB5, CMA1, SPRR2E, ASB15, C10orf71, PROK1, UGT2B11, KLK3, URAD, CPA1, ABCC12, LCN6, ARHGAP36, STRIT1, ANGPTL7, TRIM63, SST, CSF3, DCD, CHGA, LEP, DEFB132, SMCO1, CHRND, HSD3B1, C6, MYL2, CAV3, DLK1, MYOG, HSPB3, SLC22A12, TUNAR, NRAP, DHRS7C, SPMIP5, VSTM2A, LGALS7, KLK2, DDX3Y, CTXN3, ELANE, HBA1, PROKR1, ATP1B4, ASB10, GLRA3, NT5C1A, MS4A6E, SLCO1B3-SLCO1B7, PPP1R3A, CSN3, SFTPA1, PMP2, UGT2B28, VGLL2, CRISP3, RNF186, CA4

Column: mmc2.xlsx-Table_S6-Downregulated
Genes (197): ARPP21, ADH1B, KCNJ16, CA6, SPRR2E, DPP10, URAD, PLCZ1, PNLIPRP3, LRRC3B, ASB5, SFTPA1, LEP, GDA, CSN2, PPP1R27, MYL7, C4BPA, NPY5R, PROK1, SLC7A3, PPP1R3A, TRDN, ASB10, CIMIP6, PPP4R4, SERPINB13, VSTM2A, ABCA13, PPDPFL, YIPF7, MYOC, MS4A6E, CMTM5, KLK3, SPHKAP, ADH7, ITPRID1, ADH1A, C10orf71, MRAP, AADAC, EDN3, TMEM252, ADAMTS19, IGFBP1, ABCB11, OXGR1, CIDEA, PNMA8C, AKAIN1, TAC1, ANTXRL, CACNA1S, CSN1S1, LGALS7, KLHL40, POU3F3, GYS2, LACRT, CHGA, KLK13, DLK1, CPA1, ACSM2A, SLC22A12, CHRND, SMYD1, AADACL2, MYL1, NRAP, CA4, SLCO1A2, NTS, SLCO1B3-SLCO1B7, C4orf54, DEFB132, KCNC2, DCD, PPBP, SCGB1A1, MYOG, CST9, SMR3B, ROPN1, DAPL1, VGLL2, SAA4, SERPINA6, TNMD, CCL24, CHCT1, MYF6, IDI2, CLDN19, STRIT1, LRRC38, SULT1C3, HJV, CAV3, ANGPTL7, SMCO1, HS3ST4, CSF3, MCCD1, PSG4, CCL16, CYP2A6, RPS4Y1, CLEC3A, PMP2, TUNAR, MYOD1, KLK11, ERICH4, ATP1B4, KRT13, LCN6, HSPB3, KLK8, SPRR2F, LGI1, DDX3Y, RHOXF1, WIF1, HBA1, MPPED1, TCEAL5, KBTBD12, SPOCK3, CXCL6, TECRL, MRLN, CSRP3, DSG1, OPRPN, CYP1A1, MYL2, ANGPTL8, ABRA, ANGPTL5, NPY2R, XIRP2, CACNG6, HPR, ARHGAP36, ADH4, IP6K3, EIF1AY, SCGB3A2, CLEC4G, XAGE3, SPMIP5, FGFBP1, SERTM1, LMOD2, MUSTN1, LMX1A, SPRR2A, PAK5, CARTPT, CSN3, ELANE, FBXO40, NEUROG2, BMP3, DUSP29, GLYAT, KRTDAP, OBP2B, LOC102723475, HEPACAM, DHRS7C, TRARG1, SMPX, SERPINA11, ASB11, MRGPRX3, SLN, OVCH2, MYH2, DCX, C14orf180, KCNA7, COX6A2, CDH19, ASB15, FAM180B, LALBA, GRM7, CTXN3, LHCGR, RNF186, MYH7, FRMD1, GPR12, NMRK2

Column: mmc2.xlsx-Table_S6-Unnamed_9
Genes (185): MRLN, CHRNA2, FGF8, MUSTN1, RGR, SCEL, CCL24, CACNG6, CA4, S100A7, OLAH, PPP1R27, HPR, KCNA7, CSN1S1, MS4A6E, SLCO1A2, ARHGAP36, MYL7, SULT1C3, SMR3B, FGG, ASB5, ADH7, ITLN1, MOG, DCD, CLEC4G, WIF1, PPBP, C1QL2, CACNG2, ASB11, SPRR2A, C11orf87, UGT2B28, PPDPFL, CSRP3, MYH7, MYOG, KLK3, DDX3Y, TSPAN19, CPA1, COX6A2, CHCT1, LOC102723475, CA6, CSN2, GLRA3, ANTXRL, ITPRID1, MYOC, LMOD2, EIF1AY, PGPEP1L, HBA1, SMCO1, S100A12, SERPINB13, S100A7A, SCGB1A1, LACRT, NEUROG2, LHCGR, TECRL, FGB, VSTM2A, SERTM2, SPRR2E, CAV3, PMP2, XIRP2, ACSM2A, LALBA, SPRR2F, NPY2R, DUSP29, UGT2B7, HSPB3, SMYD1, SPRR1A, CXCL6, NTS, ASB10, PROK2, SST, CSN3, YIPF7, RNF186, ROPN1, OSTN, MYH2, KRT13, GPR12, LEP, SMPX, MYF6, PPP1R3A, PF4, AKAIN1, PROKR1, ASB15, PAQR9, DPP10, SLC22A12, SCGB3A2, ARPP21, MYL1, AADACL2, TRDN, C14orf180, ADH4, XAGE3, SMIM31, CYP1A1, RPS4Y1, TBC1D26, LGI1, NT5C1A, ADH1A, DLK1, SERTM1, NRAP, C4orf54, CLEC3A, SPRR1B, HJV, FBXO40, HS3ST4, DHRS7C, SLC36A2, LRRC38, PNLIPRP3, CHRND, GLYAT, IL22RA2, HEPACAM, MYPN, PROK1, TUNAR, SFTPA1, ERICH4, UGT2B11, LRRC3B, FABP7, MCCD1, ATP1B4, LGALS7, EDN3, IDI2, BMP3, KCNC2, VGLL2, CALCA, MYOD1, SAA4, UPK1B, FABP9, CACNA1S, KLHL40, OOEP, STRIT1, LBX1, CSF3, ABCB11, HSD3B1, OPRPN, C10orf71, PLCZ1, FGFBP1, CTXN3, ABRA, LY6D, KRT4, NMRK2, SLCO1B3-SLCO1B7, MYL2, AADAC, GYS2, PSG4, IGFBP1, GDA, URAD, CARTPT

Column: mmc2.xlsx-Table_S6-Unnamed_10
Genes (184): TAC1, ACSM2A, FABP7, BLACAT1, LGI1, SPRR2F, SCGB1A1, SERTM1, PNLIPRP3, DCX, SAA4, CLEC4G, HPR, TUNAR, HJV, CHCT1, SMYD1, CARTPT, HEPACAM, CSN1S1, KLK3, NRAP, HSPB3, LY6D, RPS4Y1, STRIT1, MYH7, SMR3B, OLFM4, C4BPA, PPBP, KLK5, COX6A2, IDI2, LRRC3B, SPRR2A, PNMA8C, SULT1C3, DPP10, MYF6, ADH4, ANTXRL, FGG, UGT2B28, ARHGAP36, MRAP, LGALS7, DACT2, MYL1, URAD, LOC102723475, LCN6, SMCO1, CTXN3, PLPPR1, AMPD1, NPY2R, DCD, MS4A6E, CAV3, FDCSP, ASB5, MYL2, ATP1B4, CSN2, MRLN, MYOD1, SCGB3A2, ITPRID1, HBA1, BMP3, NMRK2, OPRPN, SAA2-SAA4, DLK1, FAM180B, GLYAT, CLDN19, PI3, RNASE7, FGB, LALBA, EDN3, MYH2, MYL7, EIF1AY, VGLL1, KRT13, CA4, DHRS7C, KCNJ16, SLC22A12, GPR12, KRT6A, ANGPTL7, LEP, FGFBP1, WIF1, LGALS7B, ADH1A, FBXO40, MYOC, RNF186, C1QL2, LMOD2, LRRC38, SPRR1A, ABCB11, KLK13, ASB11, SFTPA1, OBP2B, CSN3, KLK8, AADACL2, PAK5, KLHL40, CPA1, CSRP3, GRIN2B, ARPP21, UGT2B7, C10orf90, PMP2, CXCL6, SCGN, C14orf180, CACNG6, MGAM2, SMPX, ABRA, ITLN1, VGLL2, PPP1R3A, UGT2B11, MRGPRX3, SMIM31, KRT4, PROK1, CHRND, CSF3, CYP1A1, C4orf54, GSTA1, SCEL, ADH1B, LHCGR, XAGE3, IGFBP1, TECRL, ADIPOQ, S100A7, XIRP2, TRDN, SLCO1A2, MYPN, KLK6, NTS, SLCO1B3-SLCO1B7, CMTM5, ROPN1, NPY5R, C10orf71, CIDEA, CCL24, CA6, PENK, S100A7A, KLK7, MUC15, PLCZ1, CACNA1S, TRARG1, MUSTN1, KCNC2, AADAC, NEUROG2, GYS2, SPRR2E, HS3ST4, KLK11, PPDPFL, SERPINB13, LACRT

Column: mmc2.xlsx-Table_S35-Basal
Genes (195): KIF15, MMP13, DPYSL5, CCNA1, CCR8, CHEK1, COL1A1, SPI1, HLA-A, FOSL1, PTTG1, AURKB, TYK2, SP1, PIM2, SIX3, CXCL10, IRF7, WT1, CDK2, TLE1, CDT1, BARD1, PITX1, APLP1, MCM4, CCL11, GABRA5, CDC6, MELK, CXCR5, TLX3, STAT1, PQBP1, CDCA2, PRC1, RAD51, HJURP, MCM10, NR5A1, GIT1, BGN, NPW, KISS1, CDK5R1, KCNJ6, GNA15, CXCL9, CDCA5, NCAN, IL2RA, NDC80, FOXG1, TBX20, PLG, FGFR4, CDKN2A, ERCC6L, CDC7, LHX2, EXO1, BRCA2, CEBPB, KIF2C, CENPE, TUBB3, FN1, MDFI, PAX6, LMNB1, KIF14, HDAC2, BIRC5, AURKA, CA9, PRAME, CDK5, TRIM15, MMP9, DKK1, BRCA1, RAD51AP1, DPPA2, KNG1, TCF3, CCR7, KPNA2, MAGEA4, ISG15, CLSPN, KIF20A, E2F2, IL21, MYC, TLX1, TNF, PPP1CC, MAX, TRIP13, NCAPH, SPIB, CDC20, MAGEB1, UBE2T, PBK, CTLA4, HAPLN1, FBN3, E2F1, CDK1, HDAC1, FOXP3, SKA3, MAGEA12, CXCL11, CCKBR, CDC45, COL2A1, BCAN, TK1, MAD2L1, NUSAP1, TOP2A, CCL20, CCK, NKX2-5, IFNB1, MYBL2, NMU, CCNE1, CCNB1, MKI67, CDC25A, TTK, CCR3, COL9A1, BLM, TPX2, NCAPG, EZH2, LIG1, CTBP2, SUZ12, DTL, MAGEB6, RAD21, RRM2, BUB1, CDCA8, VCAN, PRKCG, DNMT3B, DLX5, KIFC1, KIF4A, CEP55, YWHAZ, HMMR, DLGAP5, CCL7, LCK, FANCA, CDC25C, POMC, TIMELESS, CHAT, ATOH1, SKA1, IRF9, NUF2, COL10A1, COL11A1, CDCA3, CCNB2, SOX8, EP300, OPRK1, KIF23, IFNG, KIF11, KDM5B, ANLN, CXCR3, IL12B, MCM2, OIP5, NEK2, CCR5, PDX1, SHCBP1, TYMS, CCNA2, UBE2C, ECT2, E2F7

Column: mmc2.xlsx-Table_S35-Her2
Genes (194): CCL20, COL1A1, CHEK2, HLA-A, OIP5, NEK2, CTCF, TIMELESS, PSMD3, CDC20, SUZ12, HDAC1, RET, MAD2L1, GNGT1, PTTG1, ONECUT2, NUF2, LBP, ITGAV, DVL3, PRKACG, KIF14, FGG, CDC7, STAT1, STAT3, CDK5, COL5A1, FOXA2, CCR5, AURKB, KRT20, MAGEA4, EP300, LCK, SKA3, CXCR3, CCNA2, CCNB1, PRAME, CCL11, CDC25C, TCF4, SHCBP1, CDC25A, F2, CDT1, KIF4A, ERBB2, GNAI2, PLG, MMP3, CALM1, WT1, NDC80, BRCA1, ISG15, IFNG, MAGEB6, EXO1, CXCL9, HDAC2, PRKACA, KNG1, PRKCG, CTNNB1, FGFR4, BGN, CXCL10, IRF7, PMCH, CENPE, EPO, VCAN, NKX2-2, CAMP, MMP13, E2F7, ERCC6L, LMNB1, JAK2, ANLN, UBE2C, IL12B, HMMR, CCR3, MELK, YWHAZ, NCAPG, TUBB3, CDC6, NPW, CLSPN, SDC1, KIF20A, CEP55, STUB1, KIF11, CDH1, FGB, MC5R, COL10A1, NME1, KIF2C, MUC1, NMU, SPI1, PIM2, MKI67, MCM10, RAD21, GNG13, KIF23, CCR2, DLGAP5, PITX1, DNMT3B, IL2RA, ECT2, CCL7, KIFC1, REST, LTA, TTK, CCR8, MAPK1, PLAUR, CDKN2A, GNAS, BLM, MYBL2, KISS1, EZH2, DTL, CCR4, KIF15, ORM1, KISS1R, CCNB2, PIK3R2, PRC1, RAD51, UBE2T, AURKA, MCM2, CCL17, CCR7, GRB7, CCNE1, TOP2A, MAPK9, E2F1, MAGEA12, IRF9, FIBCD1, KPNA2, HSD17B6, NUSAP1, CXCL11, CDC45, TP53, PTK2, ADCY2, S100A8, CDCA2, FN1, PBK, BIRC5, CHEK1, CDCA8, CDK1, CDCA5, CA9, RRM2, TPX2, FOXA1, CXCR5, COL1A2, GATA2, IFNB1, TK1, COL11A1, TRIP13, BUB1, BRCA2, GSR, LHX2, SKA1, PAK4, MMP9, DKK1, CTBP2, NCAPH

Column: mmc2.xlsx-Table_S35-Luminal-A
Genes (198): EXO1, NUSAP1, GRB2, PARD6B, SPARC, PLAUR, TOP2A, TUBB3, CDC45, CDK5, GATA5, NMU, ERCC6L, COL5A1, CCR7, F2R, COL1A2, PLA2G3, DLGAP5, CXCR3, BGN, APOA1, F2, RET, PLAU, CEP55, CCNA2, GDF9, CDK1, WT1, EZH2, CXCR5, KNG1, CCL20, GNB1, UBE2C, CCL17, VCAN, MYB, COL1A1, TBX20, NCAPG, NDC80, CD44, CCR3, SPI1, NPW, CCR4, IL12B, MAPK3, MMP2, REST, RAD51, TRH, HDAC1, CDCA8, PTTG1, TYK2, CDC6, MMP13, GNA15, CTCF, KCNH1, F2RL2, SUZ12, MAGEA12, MMP9, CCL11, GNG13, DRD4, LUM, SSTR5, ADCY2, P4HB, MYBL2, GNAI2, BIRC5, MKI67, GNAS, LIG1, THBS1, KIF23, CDC20, UBE2T, ISG15, ECT2, TIMP1, COL3A1, FGFR3, YWHAZ, CDC25C, MEP1A, BMPR1B, CDCA5, ADCY1, MAPK1, ITPKA, ERBB3, KISS1R, FOXA1, PIK3R2, TRAF2, IGFBP5, SYT1, PAX2, HTR1A, EDNRA, IRF9, FST, NEK10, CXCL10, MUC1, PTK2, PRKACA, COL11A1, TUBA3C, MCHR1, MMP3, HTR1E, CDCA2, CCKAR, STX1A, CALM1, DTL, KIF4A, ENTPD8, RUNX2, OPRD1, TP53, HLA-A, NEK2, TK1, CCR5, PAFAH1B3, PMCH, ITGAV, CCNB2, KISS1, PACSIN1, PLG, CTBP2, SHH, RAC1, EP300, IFNB1, PBK, HAPLN1, CCND1, INSM1, PAK4, CDT1, SDC1, PITX1, PLCB3, BCAN, GHRH, GNGT1, KIF20A, GRM4, E2F1, COL2A1, TACR3, GATA2, AURKB, TPX2, SP1, CHEK1, PLA2G1B, RGS4, GATA4, SERPINE1, STAT1, APP, CXCL11, CCNB1, PYY, NUF2, SPP1, COL10A1, TTK, COL18A1, RAD21, GATA3, LEF1, ANLN, BRCA1, MELK, RXFP3, CCL7, FN1, STAT3, CTNNB1, BUB1, CXCL9, LCK, IRF7, CCR8, RRM2

Column: mmc2.xlsx-Table_S35-Luminal-B
Genes (194): STAT1, GATA2, CHEK1, KIF18A, DLGAP5, MAPK1, GATA4, KIF20A, NEK2, PBK, NUSAP1, PTTG1, COL1A1, NUF2, PRKACA, RAD21, CDCA5, LIG1, TOP2A, MAGEA12, LMNB1, UBE2C, CALM1, PRKCG, ASCL1, CCNB2, HJURP, SP1, PKLR, MCM2, MAGEA1, RUNX2, CTCF, SUZ12, SPI1, GNA15, SKA3, DVL3, INSM1, MX1, PITX1, CDC7, KIF23, APLP1, PLAUR, CDK5, CDC20, AURKA, TRIP13, PLG, DTL, RET, MAGEB6, OIP5, AURKB, MELK, CCNE2, E2F1, CDCA2, CCL11, SHCBP1, NCAPH, IRF9, EXO1, KIF4A, CDC6, YWHAZ, GNGT1, CTTN, ERCC6L, F2, BRCA2, NCAPG, NMU, LHX2, EP300, CDK1, VCAN, NDC80, CDK5R1, HTR1E, CEP55, PTK2, RAD51, BUB1, KPNA2, MCM4, KIF2C, CDKN2A, E2F7, HAPLN1, CTBP2, GNG13, CDCA8, CKAP5, ISG15, GRM4, KIF14, CENPU, PIK3R2, NPW, PACSIN1, MAD2L1, KIF11, MCM10, GNB1, ANLN, KISS1, MCHR1, HLA-A, CENPE, MMP9, EZH2, CXCL9, CCR5, CCR8, CCL7, CCNA2, CXCL10, HMMR, TRIM37, TBX20, FOXA1, RRM2, TUBB3, PRAME, CCNB1, CLSPN, CCR3, CXCR5, IRF7, UBE2T, FANCA, PLCB3, OPRD1, PTPN1, CXCL11, YWHAH, COL11A1, MKI67, MYBL2, DPPA2, GNG3, TK1, PRC1, TTK, CDCA3, CDC45, MMP13, KISS1R, CDC25A, REST, NKX2-2, GNAS, GATA5, BIRC5, IFNB1, PMCH, GNAI2, CDC25C, TIMELESS, MCHR2, BMPR1B, RACGAP1, COL10A1, GRB2, CREBBP, FGFR4, BRCA1, SKA1, COL1A2, CCND1, BGN, GATA3, ECT2, BLM, E2F8, TYK2, MAPK3, PYY, SSTR5, LEF1, COL2A1, CDT1, TRH, FN1, KIF15, ENTPD8, KNG1, WT1, PARD6B, HDAC1, APOA1, TPX2

Column: mmc2.xlsx-Table_S36-Basal
Genes (193): CYP7A1, GALR1, CAMK2B, CAMK2A, GHRH, NPY5R, GSTM5, RBP4, LIPF, MYL3, GSTA3, IAPP, NTSR2, ADRB3, CSN2, ALB, FOXA2, KCNA4, IGF1, MC4R, ADRB2, FGA, GCG, ELANE, UGT2B15, NMUR2, SERPINA5, RXRG, GHSR, FOXA1, CYP2B6, CRH, MYF5, LHCGR, MYLK2, MYPN, AGTR2, KNG1, TCAP, UGT1A7, MYOD1, HSD3B1, MYH2, FOS, PRKCG, ACTN2, FGF2, APOB, ADH1A, CYP2C19, UGT1A10, PTH, CSN1S1, MYOG, GLP2R, ADCY8, CYP3A4, PLIN1, WIF1, UGT2B28, CARTPT, JUN, NRAP, AVP, ALDH1A1, SEMG1, MYF6, UGT2B17, NR1H4, HSD3B2, MYOZ2, APOC3, ADH1B, ADH4, PLA2G2A, MYLK, KLK2, PTHLH, PPARG, ABCB11, LBX1, NPY, TAC1, UGT2B4, KHDRBS2, IL6, TRHR, CYP2A13, PPP1R3A, PLA2G3, CSRP3, PRL, TACR3, CAV3, GRPR, ADHFE1, CTCF, CYP1A1, PENK, ZBTB16, CALCR, DRD2, F2, EDN3, WNT1, CYP1A2, MYOC, MYL1, FN1, CALCA, CYP26A1, FGB, CCK, AGTR1, MAPK10, UGT2B7, HNF1A, PROK2, PRMT5, FABP1, MGST1, FGG, UGT1A9, ADH7, HMGCS2, TACR1, GAST, SSTR1, NEB, AR, SCTR, NOS1, KLK3, PDK4, CYP3A43, TTN, GRP, CYP4A11, OPN4, IGFBP1, LRP2, CHRM2, CSNK2B, NEK10, ALOX15B, MAOA, CYP2C18, CKM, SST, PROK1, CSN3, CGA, NR0B2, ITGA7, CXCR1, HNF4A, TRH, TAC3, LPL, CALM1, NMUR1, DES, IL2, FABP4, PLCZ1, TRIM63, TNNT3, OXT, CRP, CYP2A6, SCGB1A1, NPY2R, LEP, PLA2G1B, NPFFR2, FSHR, ALDH1A2, MYH7, MYBPC1, UGT2A3, MYL2, LIPE, TFF1, OXTR, ADIPOQ, MYL11, PPBP, FCN2, CYP2C9, PROKR1, TTR, NTS, PLG
